Paper: PMC11705632
Gene lists read by software from the paper's tables and supplementary files (Rummagene). Names were converted to human gene symbols, whatever the organism studied; row order is not kept.

Column: ijbsv21p0860s1.pdf-0-AAAS
Genes (8): ABCB1 AAGAB ABCG2 ABCC12 AANAT AAAS ABCB7 ABCC4

Column: ijbsv21p0860s1.pdf-1-ACHE
Genes (8): ACTL6B ACOT4 ACHE ACOX2 ACTB ACTL6A ACTN4 ACLY
